Paper: PMC10765317
Source: Rummagene, which extracts columns of genes from supplementary tables. Genes are given as human symbols even where the study used another organism, and not in the table's order.

Column: mmc2.xlsx-A_Human_Antibody_Information-Antibody
Caption: **Table S2**  Table S2. Supplementary information based on the CyTOF and CODEX panels within this paper(A) This tab has information about the CODEX antibody panel that was used to stain human melanoma samples. (B) This tab has information about the CyTOF antibody panels that were used within the study. (C) This tab has information about the CODEX antibody panel that was used to stain murine melanoma samples. (D) This tab has information about the CODEX antibody panel settings that were used to image CODEX-stained, murine melanoma samples. (E) This tab has information about the CODEX antibody panel settings that were used to image CODEX-stained, human melanoma samples
Genes (35): B3GAT1, CCL5, CCR7, CD163, CD274, CD4, CD68, CD8A, CLEC9A, CR2, CXCL10, CXCL13, CXCL9, CXCR3, CXCR5, EOMES, EZH2, FAP, FUT4, GATA3, ICOS, IL10, IRF8, ITGAE, LAG3, LDHA, MMP9, MRC1, NCAM1, NT5E, PECAM1, PTEN, PTPRC, SDC1, SOX10

Column: mmc2.xlsx-B_CyTOF_panels-Unnamed_3
Genes (26): CCR7, CD19, CD27, CD274, CD38, CD4, CD44, CD47, CD69, CD8A, CX3CR1, ENTPD1, ICOS, IL10, IL15, IL2, IL2RB, IL7, IL7R, KLRG1, LAMP1, PDCD1, PTPRC, SELL, TFRC, TYRP1

Column: mmc2.xlsx-C_Mouse_Antibody_Information-Antibody
Genes (31): CCR7, CD163, CD19, CD27, CD274, CD4, CD44, CD5, CD69, CD86, CXCL10, CXCR3, FOXP3, ICOS, IL10, IRF8, ITGAE, KIT, KLRC1, KLRG1, MRC1, PDPN, PECAM1, PTPRC, SELL, SIGLEC1, TCF7, TFRC, THY1, TYRP1, VCAM1

Column: mmc2.xlsx-D_CODEX_Multicycle_Information-Ax488
Genes (17): CD163, CD19, CD24, CD38, CD4, CD40LG, CD44, CD5, CD86, IRF8, MRC1, PECAM1, PTPRC, SELL, TFRC, THY1, TYRP1

Column: mmc2.xlsx-D_CODEX_Multicycle_Information-Cy5
Genes (18): CCR7, CD19, CD27, CD4, CD40LG, CXCR3, CXCR5, FOXP3, ICOS, IL10, IL7R, ITGAE, KLRC1, KLRG1, PECAM1, PTPRC, SIGLEC1, VCAM1

Column: mmc2.xlsx-E_CODEX_Multicycle_Information-ATO550
Genes (12): B3GAT1, CD163, CD274, CD38, CXCL10, IL10, LDHA, MRC1, NT5E, PTEN, PTPRC, SDC1

Column: mmc2.xlsx-E_CODEX_Multicycle_Information-Ax647
Genes (18): CCL5, CCR7, CD4, CLEC9A, CR2, CXCL13, CXCL9, CXCR3, CXCR5, EOMES, EZH2, FAP, ICOS, IRF8, ITGAE, LAG3, NCAM1, PECAM1
